Gene lists read by software from the paper's tables and supplementary files (Rummagene). Names were converted to human gene symbols, whatever the organism studied; row order is not kept.

Genes (47): TMEM43, HLA-DPA1, PITRM1, NAXD, TRUB1, RNF169, RUBCNL, RNGTT, NIPSNAP2, KYNU, LSS, AMOT, GOSR2, PPP1R16B, P2RY11, PDIK1L, CHRAC1, ZNF862, ATP5IF1, THEM4, TRIP10, CCDC174, RPS23, SYS1, CCT5, ZHX2, MTG2, DDTL, CHMP6, NAA38, CENPU, KLHL5, DOCK11, BTN3A2, C2CD2, KLHL24, HEATR1, BCAT1, CYTH1, CCT2, PDXDC1, NDST2, DNAJC10, RTF1, SNX29, FIG4, YTHDC1
Column: pone.0031429.s002.xls-table1_ceu-Gene
Caption: **Tables S2**  The identity and association of miRNA target site SNPs with documented cis SNP markers in the CEU population.(XLS)  Click here for additional data file

Genes (48): PARD6B, HEATR1, C5orf15, MTG2, NDST2, HLA-DPA1, ARID5A, RNF213, ZNF117, MDGA1, PARM1, ZNF862, PDPR, SSR1, RUBCNL, NAXD, CCDC174, CEACAM21, HLA-DQA2, EP400, SYNGR1, CYTH1, GOSR2, NAA38, THEM4, SNX29, KLHL5, PPP1R16B, TRUB1, FNBP1, TRIP10, ITGB1BP1, CCT5, KYNU, KLHL24, PITRM1, ZHX2, YTHDC1, PFKP, NIPSNAP2, CENPU, VRK3, PYGB, INO80C, MEAK7, CHRAC1, RNGTT, PDIK1L
Column: pone.0031429.s003.xls-table1_yri-Gene
Caption: Tables S2 and **S3**  The identity and association of miRNA target site SNPs with documented cis SNP markers in the YRI population.(XLS)  Click here for additional data file

Paper: PMC3279374
